Paper: PMC6658504
Gene lists read by software from the paper's tables and supplementary files (Rummagene). Names were converted to human gene symbols, whatever the organism studied; row order is not kept.

Column: 41467_2019_11132_MOESM5_ESM.xls-Supplementary_Table_Pol_II_orig-Unnamed_3
Caption: JMJD6 directly regulates gene transcription, we performed ChIP sequencing (ChIP-Seq) experiments in DOX-inducible JMJD6 shRNA-**2**  Supplementary Data 2
Genes (443): AADAT, AATF, ABRACL, ACER2, ACOX3, ACVR2A, ADD2, AGPAT5, ALG1, ALS2, ANKHD1, ANKHD1-EIF4EBP3, ANKRD11, ANKRD28, ANKRD60, ANO6, ANP32B, ANP32E, ANTXR1, AP4E1, APBA2, ARHGAP21, ARID4B, ARK2C, ARK2N, ARPC4, ARPC4-TTLL3, ARRB2, ASPM, ATAT1, ATF5, ATP5F1A, ATP5F1E, ATP6V0C, AUNIP, B9D2, BACH1, BARD1, BCL11A, BEND6, BIRC5, BLTP3B, BOD1, BRI3, BSG, BTN2A1, C18orf32, C18orf54, C1orf198, C1orf216, C21orf58, C22orf39, C4orf36, C6orf62, CALM2, CASD1, CASP3, CBLB, CBS, CCDC157, CCNB2, CD164, CD68, CDC25C, CDC42, CDC42SE2, CDK2AP1, CEBPG, CELF1, CENPF, CENPH, CEP350, CEP76, CFAP210, CFDP1, CIMIP6, CKAP2, CKAP5, CLGN, CLK3, CLVS1, CNIH1, CNOT12, CNPY4, CORO1C, CPSF7, CRKL, CSGALNACT2, CTHRC1, CWC22, CXXC4, CYP1B1, CZIB, DAAM1, DAPK3, DCUN1D4, DDX39A, DEPDC1B, DICER1, DLG1, DNAJB11, DNAJC9, DNAL1, DNALI1, DNMT3A, DOHH, DPYSL2, DST, DXO, DYRK2, E2F3, E2F5, EARS2, EBF1, EBPL, EFCAB12, EFNA5, EFS, EGFLAM, EIF3M, EIF4E3, ELAVL2, EMC6, ENC1, ENOSF1, ENOX1, EPB41L3, ETFA, ETS2, EYA1, FADS1, FAHD1, FAHD2A, FAM168B, FAM171B, FAM229B, FANCD2, FAXC, FBXO45, FBXW7, FIZ1, FNIP2, FOSL2, FRMD4A, FSAF1, FYN, FZD8, GAA, GCDH, GCNT2, GEN1, GINS3, GLCE, GMIP, GNG2, GNPAT, GNPNAT1, GOLPH3, GPC6, GPT2, GRK3, GSTP1, GTF2F2, GUCY1A1, GUF1, HACD3, HAGH, HAUS1, HDAC2, HDGF, HECW1, HEXB, HMGA1, HMGB1, HMGN3, HMMR, HNRNPF, HNRNPUL1, HP1BP3, HSD17B12, IDH3B, INTU, IQCN, JAM2, JARID2, KCNH8, KIAA1958, KIF21A, KIF23, KLF9, KNL1, KPNB1, LIN9, LIPT2, LMF2, LMNA, LPL, LRP12, LRPAP1, LRRC24, LRRC34, LRRC8B, MACIR, MAN2C1, MAP3K7CL, MAPK6, MASTL, MAT2B, MC1R, MCM3, MCM5, MDK, MED7, METAP1, MEX3A, MEX3D, MICALL1, MICU1, MMP16, MND1, MROH8, MRPL39, MRPL44, MSH4, MSL1, MSRA, MTRF1, MTX1, MUC1, MXI1, MYC, MYO1B, MZT2B, NAA16, NAP1L1, NCAPG2, NCAPH2, NEK2, NFIL3, NFS1, NMNAT2, NOL4L, NR4A3, NUAK1, NUDCD2, NUDT3, ODR4, ORC6, OSBPL7, P4HA1, PAGR1, PAIP1, PANO1, PARN, PCCB, PCLAF, PCM1, PCNA, PCNT, PDCD6, PECR, PEG3, PHF19, PHF21B, PHF3, PHGDH, PHOSPHO2, PHOSPHO2-KLHL23, PHRF1, PIGO, PLEKHG4B, PLK4, PLPP5, POGLUT3, POLG, POPDC3, PPP1CB, PPP1R37, PPP2R3C, PRAME, PRIMPOL, PRORP, PRR7, PRRT2, PRTG, PSD, PSMA1, PSMD2, PSMD7, PSME3IP1, PSMG2, PTCH1, PTPN4, PTPRK, R3HDM1, RAB39A, RABAC1, RALGDS, RBFOX2, RBP1, RFX7, RIPPLY2, RMND1, RNF138, RNF146, RNF19A, ROBO2, ROMO1, RPP25L, RPP38, RSPRY1, RSU1, RTN4, RUFY2, RUNX1T1, SBNO1, SCAF11, SCN3A, SCPEP1, SDHAF2, SEC63, SF3A1, SFR1, SIAH1, SIAH2, SIX2, SLC1A4, SLC25A22, SLC25A45, SLC39A14, SLC39A4, SLC7A1, SLC7A11, SMAD1, SMC6, SMIM13, SMIM14, SMPD4, SMPDL3A, SNRNP35, SOCS2, SOS1, SOX5, SP4, SPAG16, SPC24, SPEN, SPIN1, SRFBP1, ST8SIA2, SUSD1, SUV39H2, SYCP2L, SYNPO2, TADA3, TAF6, TATDN2, TAX1BP3, TBC1D19, TBC1D22B, TBC1D32, TBCCD1, TBX6, TEDC2, TGS1, THBS3, TMED1, TMED2, TMEM123, TMEM169, TMEM217, TMEM230, TMEM68, TMEM9, TMEM91, TNKS, TNRC18, TOP2B, TP53I11, TPR, TRAP1, TRDMT1, TRIM39, TRIR, TRMT44, TSPAN11, TSPAN13, TUBE1, TUFT1, TYMS, UBE2L6, UBFD1, UBLCP1, UGP2, UHRF1, ULK1, UNC5C, UNG, UPF3A, USP39, USP49, VLDLR, VPS35, WARS1, WASL, WBP4, WDR25, WDR53, WHR1, WLS, XRN2, YEATS2, YJU2B, YME1L1, YPEL4, ZBTB14, ZBTB45, ZBTB8A, ZC3HAV1, ZDHHC4, ZEB1, ZFP69B, ZIM2, ZMYM2, ZNF222, ZNF250, ZNF264, ZNF34, ZNF362, ZNF367, ZNF398, ZNF451, ZNF48, ZNF496, ZNF521, ZNF524, ZNF532, ZNF589, ZNF608, ZNF687, ZNF786, ZNF814, ZRANB3

Column: 41467_2019_11132_MOESM4_ESM.xlsx-gene_expression-Supplementary_Data_1_Genes_up-_or_down-regulated_by_JMJD6_shRNA-1_and_JMJD6_shRNA-2; 41467_2019_11132_MOESM4_ESM.xlsx-gene_expression-Unnamed_9
Caption: We next established CHP**1**  Supplementary Data 1
Genes (662): AAK1, ABCA5, ABCB10, ABCF2, ABHD13, ABHD2, ABRACL, ACAD10, ACBD5, ADCK2, ADI1, ADISSP, AFF3, AGO1, AGTRAP, AIRIM, AK4, AKAP6, ALCAM, ALG14, ALK, ANGPT2, ANK2, ANKAR, ANO10, APBA1, APC, APCDD1, ARHGEF3, ARMH4, ARRDC4, ARSD, ASB13, ATCAY, ATG4A, ATP1B1, ATP6V0E2, ATP6V1H, ATP8A1, ATP9B, ATXN7, ATXN7L3, AURKA, AVL9, B3GALNT2, BAG2, BAHD1, BCL2L13, BCL7A, BCS1L, BDH2, BEX4, BNIP1, BORA, BRI3BP, BRINP3, BRIP1, BTBD7, BTBD8, C15orf40, C18orf54, C1orf21, C2orf76, C9orf72, CA12, CAB39L, CACNA2D1, CACNB1, CACUL1, CALCOCO1, CAMK2N1, CAP2, CASP6, CASQ2, CCDC126, CCNJ, CD151, CD164, CD9, CDC14A, CDC14B, CDC42SE1, CDCA7, CDCA7L, CDH15, CDK19, CDKL5, CENPI, CENPU, CEP85, CERS2, CES4A, CHGA, CHML, CHRNA7, CIART, CILK1, CISH, CLHC1, CLIP3, CLVS1, CMTM7, CNIH3, CNRIP1, CNTN1, COL11A1, COL5A1, COLGALT1, COPS9, COQ10A, CORO2B, CPEB2, CPEB4, CREBRF, CRKL, CSMD3, CTDSPL, CTH, CTNNA2, CTSF, CXCL12, CYB561A3, CYB5D1, DALRD3, DARS1, DCBLD1, DCHS2, DCLK3, DCTPP1, DDN, DGKB, DHRS13, DHRS2, DIABLO, DLG4, DLX4, DNAAF9, DNAJC28, DNM3, DOK2, DPF3, DPM1, DPYSL3, DPYSL5, DRAM2, DSCAML1, DSE, DSEL, DTNA, DUSP14, DYNLT2B, DYRK1B, DYRK4, E2F1, E2F2, E2F3, EDA2R, EDEM1, EDEM3, EGR1, EI24, EIF2B2, EIF6, ELMO1, EMB, ENPP2, EPB41L4B, EPHB2, EPHB6, EPM2AIP1, ERAL1, ERLIN1, ERO1B, ESPL1, EXTL3, FABP12, FABP3, FAIM, FAIM2, FAM174A, FAM185A, FAM20C, FAM3C, FAM53B, FAXDC2, FBXL17, FBXO25, FBXO32, FBXO45, FBXW8, FHIT, FKBP14, FNDC5, FOCAD, FOXM1, FPGS, FRMPD1, FRRS1, FRRS1L, FRS2, FSCN1, FSTL4, FYTTD1, FZD1, GAB1, GABBR1, GALNS, GALNT17, GAREM2, GATM, GBP2, GFRA3, GINS4, GLCE, GLIPR2, GLUD1, GLUD2, GLUL, GMFB, GNAI2, GNB4, GNB5, GNPNAT1, GPR137C, GPR83, GPR85, GPT2, GRAPL, GREB1L, GRIK2, GRK6, GTF2H3, GTPBP4, GXYLT2, H2BC14, H2BC26, H3C6, HAUS2, HBP1, HEXIM2, HGH1, HGSNAT, HIBCH, HIPK3, HMBS, HOXD13, HRH3, HROB, HS3ST4, HSD17B14, HSPA13, HSPA4L, HTR3A, HTRA1, HUNK, HYCC2, HYOU1, IFT70A, IGBP1, IL12RB2, IMMP1L, ING4, INSIG2, IPO8, IQUB, IRF2, ISLR2, ITFG1, ITPRID1, ITPRIPL1, JAGN1, JKAMP, JMJD6, KALRN, KBTBD8, KCNH7, KCNJ6, KCNK5, KCTD10, KIDINS220, KIF18B, KIF3A, KIF5A, KLHL21, KLHL24, KLHL28, KLHL9, KPNA5, LAGE3, LAMA1, LAMP1, LAYN, LGALSL, LIMCH1, LIN7C, LINGO2, LMAN1, LPCAT3, LPGAT1, LRCH2, LRP12, LRRC58, LRRC8A, LSAMP, LTBP4, LTN1, LYST, MAD2L1BP, MAFB, MAGI1, MAML1, MANSC1, MAP3K13, MAP9, MAPK10, MAPK14, MAPK1IP1L, MATCAP2, MBOAT1, MCL1, MCM5, MCMBP, MED20, MEGF9, METTL5, MFAP2, MFSD6, MGAT4C, MICOS10, MICU3, MIGA1, MINDY2, MMACHC, MOAP1, MPLKIP, MRPL40, MTSS1, MYB, MYEF2, MYOG, MYT1, NAA38, NAA50, NAGA, NALF1, NAXD, NBEA, NCAPG2, NCOA1, NDUFB3, NECAP1, NEXMIF, NFATC3, NFKB1, NHLH1, NKX3-1, NLGN3, NLK, NLRP11, NOLC1, NPLOC4, NR3C1, NRG1, NRIP3, NRM, NTRK3, NUDCD2, NUDT11, NUP210, NUS1, OGFOD1, OPTN, OSCP1, OXR1, P3H1, P4HA1, PAK1, PAK3, PANK4, PAQR7, PAQR9, PARP16, PARP9, PBDC1, PBLD, PCBD2, PCDH18, PCYT1B, PDCD6IP, PDZD2, PEX11B, PEX12, PFDN1, PFKFB3, PHF1, PHF19, PHTF2, PIGL, PIGV, PIK3C3, PKD1L2, PKN3, PLA2G2A, PLAUR, PLD5, PLEKHA6, PLEKHA8, PLEKHG4, PLK2, PLPPR4, PLPPR5, PLXNA1, POFUT3, POFUT4, POLR2C, POLR3G, POP5, PPIF, PPP1R11, PPP2R2B, PPP2R2D, PPP3CB, PPP4R1, PRKACB, PRKD3, PRKX, PROSER3, PSAP, PSMG3, PSRC1, PTDSS1, PTGR3, PTPRK, PTPRM, PYGO2, QPRT, QRFPR, QSOX2, RAB23, RAB3A, RAB3B, RABGAP1L, RABL3, RAD54L, RAD54L2, RAPGEF2, RAPH1, RASL10B, RASL11A, RASL11B, RASSF3, RBM24, REEP4, RELT, RFLNB, RFNG, RFXAP, RGS5, RGS8, RIGI, RIOX2, RLIM, RMI2, RNF11, RNF114, RNF122, RNF41, RNF6, RPS6KA1, RPS6KA3, RRAGA, RRP1B, RUFY2, RUFY3, RUSC2, RYK, RYR2, SALL2, SARM1, SCD5, SCG2, SCN3A, SCOC, SCRT1, SEL1L3, SEMA4G, SERINC1, SERINC2, SERP1, SERPINI1, SESN3, SEZ6L, SFT2D2, SFXN5, SGIP1, SGPP2, SH3BGRL2, SH3GL1, SHANK2, SLC16A1, SLC16A7, SLC17A7, SLC19A2, SLC1A5, SLC20A1, SLC22A5, SLC25A19, SLC25A26, SLC25A30, SLC25A39, SLC25A53, SLC29A1, SLC29A2, SLC35A4, SLC37A4, SLC39A1, SLC39A14, SLC39A8, SLC41A2, SLC48A1, SLC9A7, SMARCD3, SMIM18, SMPD2, SMURF2, SNAP23, SNAP91, SNAPIN, SNRNP48, SNRPB, SNX16, SOAT1, SORD, SPATA7, SPC24, SPOPL, SPOUT1, SPTSSB, SQSTM1, SSX2IP, ST6GALNAC3, ST8SIA2, ST8SIA3, STEAP1, STEAP1B, STK33, STK35, STMN4, SULT4A1, SUSD4, SUV39H1, SV2B, SYNJ1, SYT1, SYT11, SYT4, SZRD1, TAF11, TAFA2, TANC1, TAS2R3, TBC1D19, TBC1D20, TBC1D24, TBC1D2B, TBC1D9, TCF3, TCP11L2, TEAD2, TECTA, TENT5A, TERF2IP, TESC, TEX15, TEX261, TGIF2, THAP11, THAP12, THAP2, THSD7A, THSD7B, TIMCC, TIPARP, TK1, TLCD1, TM2D3, TMEM123, TMEM126B, TMEM150A, TMEM150C, TMEM170A, TMEM218, TMEM245, TMEM39B, TMEM59, TMOD2, TNFSF4, TOMM5, TONSL, TOX, TOX3, TP53TG3D, TRAM2, TRAPPC13, TRIAP1, TRIM14, TRIM42, TRIM71, TSHZ2, TSPAN12, TTBK1, TTC23, TTLL11, TULP3, TVP23B, TXLNG, TYW3, UBA2, UBE2H, UBE2W, UBQLN4, UBXN8, UEVLD, UGDH, UHMK1, UNG, USP38, USP46, VAMP2, VAMP4, VARS2, VPS37C, VPS4B, WASF2, WDCP, WDR82, XKR9, XRCC3, XRRA1, YIPF2, YPEL5, ZBTB34, ZBTB5, ZBTB8B, ZC3HAV1L, ZCCHC8, ZDHHC6, ZFP14, ZFP36L2, ZIK1, ZMAT1, ZNF185, ZNF189, ZNF248, ZNF285, ZNF488, ZNF568, ZNF660, ZNF689, ZNF75D, ZNF772, ZNF778
